Paper: PMC4962073
Source: Rummagene, which extracts columns of genes from supplementary tables. Genes are given as human symbols even where the study used another organism, and not in the table's order.

Column: PHY2-4-e12868.nxml--Target_gene; PHY2-4-e12868.nxml--Target_protein
Caption: fractions (30 μg/sample) were subjected to SDS‐PAGE (sodium dodecyl sulfate‐polyacrylamide gel electrophoresis) in precast 1**2**  Human‐specific aquaporin antibodies (Santa Cruz Biotechnology, Inc.) and dilutions for immunoblotting of ovine amnion membrane proteinAQP1AQP3AQP8AQP9AQP11Β‐actin
Genes (5): AQP1, AQP11, AQP3, AQP8, AQP9
